Paper: PMC5088590
Gene lists read by software from the paper's tables and supplementary files (Rummagene). Names were converted to human gene symbols, whatever the organism studied; row order is not kept.

Column: supp_gr.193649.115_Supplemental_Table_S7.xlsx-Table_S7_Sheet_1-Unnamed_1
Caption: Supplemental Material
Genes (33): AP1B1, ATF5, ATP13A2, ATP2A3, BACH2, CERS4, CHST12, CLEC14A, CLEC2D, CMTM7, FCHO1, FPGS, HSH2D, IFI16, IL21R, ITGA4, LAIR1, LAT2, LCN10, MICAL1, MYO18A, MYO18B, NIBAN3, NRROS, PDE4B, POU2AF1, PPP1CA, PRAG1, PTGDR, PTPRCAP, RASGRP2, RUBCNL, SPTBN1

Column: supp_gr.193649.115_Supplemental_Table_S7.xlsx-Table_S7_Sheet_1-Unnamed_6
Caption: Supplemental Material
Genes (29): AP1B1, ATF5, ATP13A2, ATP2A3, BACH2, CHST12, CLEC14A, CLEC2D, CMTM7, FCHO1, FPGS, HSH2D, IFI16, IL21R, ITGA4, LAIR1, LAT2, LCN10, MICAL1, MYO18A, MYO18B, NIBAN3, PDE4B, POU2AF1, PPP1CA, PTGDR, PTPRCAP, RASGRP2, SPTBN1

Column: supp_gr.193649.115_Supplemental_Table_S7.xlsx-Table_S7_Sheet2_RNAseq_counts-Table_S7_RNA-seq_normalized_count_data_GSE79373
Caption: Supplemental Material
Genes (28): AP1B1, ATF5, ATP13A2, ATP2A3, BACH2, CHST12, CLEC14A, CLEC2D, CMTM7, FCHO1, FPGS, HSH2D, IFI16, IL21R, ITGA4, LAIR1, LAT2, LCN10, MICAL1, MYO18A, MYO18B, NIBAN3, POU2AF1, PPP1CA, PTGDR, PTPRCAP, RASGRP2, SPTBN1

Column: supp_gr.193649.115_Supplemental_Table_S2.xlsx-Table_S2_Transcript-centric-Unnamed_7
Caption: Supplemental Material
Genes (97): ADARB1, ADORA2A, AP1B1, APOLD1, ARHGAP4, ATF5, ATF7IP, ATP11B, ATP13A2, BAHCC1, BLNK, BMI1, CERS4, CHST12, CLEC14A, CLEC2D, CMTM7, COMMD3, COMMD3-BMI1, CPNE7, CROT, CSK, EPC1, F2RL3, FBXW4, FCHO1, FMNL2, FNBP1, FPGS, GALNT1, GBE1, GPR174, GPSM1, GRAP, GRAPL, HDDC2, HLTF, HS3ST3B1, IFI16, IGLL1, INSIG1, ITGA4, KAZALD1, KIF5B, LAIR1, LAIR2, LAT2, LCN10, LCN8, LSS, MASTL, MBNL1, MICAL1, MLLT10, MRNIP, MTPAP, MYO18B, N4BP3, NADK2, NAV1, NHSL1, NIBAN3, NRROS, PALD1, PDSS1, PHLDA1, PPP6R2, PRAG1, PTGDR, PTPRCAP, RASAL1, RASGRP2, RGS19, RIMBP3B, RMND5B, RPS4Y1, RRM2, RUBCNL, SAPCD2, SFMBT2, SH2D3C, SIK2, SNTB1, SOCS2, SPN, SPRED2, SPTBN1, SQLE, TAP1, TBC1D10C, TBL1Y, THNSL1, TNFAIP3, VDAC1, XBP1, ZFY, ZNF544

Column: supp_gr.193649.115_Supplemental_Table_S2.xlsx-Table_S2_Enhancer-centric-Unnamed_9
Caption: Supplemental Material
Genes (133): ADARB1, ADIPOR2, AKR1A1, ANKRD13D, ARHGAP4, ARHGEF18, ATF5, ATP2A3, BACH2, BAHCC1, BCL7A, BLNK, BMI1, BTG1, C15orf40, CASP6, CBFB, CD22, CDCA4, CDK9, CDPF1, CEP85, CHST12, CIC, CLEC2D, CLINT1, CLN6, CMTM7, COMMD3, COMMD3-BMI1, CSK, ELOVL6, ERCC1, F2RL3, FADS2, FAM107B, FAM174C, FKBP5, FNBP1, FPGS, GBE1, GEMIN7, GMFG, GPER1, GPR146, GPR174, GPSM1, GRAP, GRAPL, GRK2, HPDL, HS3ST3B1, HSH2D, ICAM1, ICAM4, ID3, IFI16, IGLL1, IKBKB, IL21R, ITGA4, KAZALD1, KLF16, LAIR1, LAIR2, LAT2, LRRC26, MBNL1, MCU, MED9, METTL21A, MICA, MICAL1, MLLT10, MVD, MYO18A, MZB1, N4BP3, NADK2, NEK9, NHSL1, NUSAP1, OPN3, PALD1, PDCD6IP, PDE4B, PLD6, POU2AF1, PPP1CA, PPP1R37, PPP3CC, PRDX1, PRKD2, PTGDR, PTPRCAP, RASD1, RASGRP2, RFC2, RGS16, RGS19, RMND5B, RUBCNL, SAC3D1, SAPCD2, SAT1, SDHA, SEPTIN9, SH2D3C, SIK2, SKIDA1, SLC25A22, SNTB1, SPRED2, SREBF1, ST6GALNAC4, SUN2, TAPT1, TBC1D10C, THNSL1, TLE4, TNFAIP3, TOP2A, TOR1B, TPM4, UBASH3B, UBE2E1, UGT3A2, VDAC1, VGLL4, VPS37B, XBP1, ZEB2, ZNF701

Column: supp_gr.193649.115_Supplemental_Table_S5.xlsx-Table_S5_Approach_1_and_2-Unnamed_1
Caption: Supplemental Material
Genes (101): ADARB1, ADORA2A, AP1B1, APOLD1, ARHGAP4, ATF5, ATF7IP, ATP11B, ATP13A2, BAHCC1, BLNK, BMI1, CERS4, CHST12, CLEC14A, CLEC2D, CMTM7, COMMD3, COMMD3-BMI1, CPNE7, CROT, CSK, EPC1, F2RL3, FBXW4, FCHO1, FMNL2, FNBP1, FPGS, GALNT1, GBE1, GPR174, GPSM1, GRAP, GRAPL, HDDC2, HLTF, HS3ST3B1, IFI16, IGLL1, INSIG1, ITGA4, KAZALD1, KIF5B, LAIR1, LAIR2, LAT2, LCN10, LCN8, LSS, MASTL, MBNL1, MICAL1, MLLT10, MRNIP, MTPAP, MYO18B, N4BP3, NADK2, NAV1, NHSL1, NIBAN3, NRROS, PALD1, PDSS1, PHLDA1, PPP6R2, PRAG1, PTGDR, PTPRCAP, RASAL1, RASGRP2, RGS19, RIMBP3B, RIMBP3C, RMND5B, RPS4Y1, RRM2, RUBCNL, SAPCD2, SFMBT2, SH2D3C, SIK2, SNTB1, SOCS2, SPN, SPRED2, SPTBN1, SQLE, TAP1, TBC1D10C, TBL1Y, TEX30, THNSL1, TNFAIP3, TTN, VDAC1, XBP1, ZBED1, ZFY, ZNF544

Column: supp_gr.193649.115_Supplemental_Table_S5.xlsx-Table_S5_Approach_1_and_2-Unnamed_6
Caption: Supplemental Material
Genes (82): ADIPOR2, AKR1A1, ANKRD13D, ARHGEF18, ATP2A3, BACH2, BCL7A, BTG1, C15orf40, CASP6, CBFB, CD22, CDCA4, CDK9, CDPF1, CEP85, CIC, CLINT1, CLN6, ELOVL6, ERCC1, FADS2, FAM107B, FAM174C, FKBP5, GEMIN7, GMFG, GPER1, GPR146, GRK2, HPDL, HSH2D, ICAM1, ICAM4, ID3, IKBKB, IL21R, KLF16, LRRC26, MCU, MED9, METTL21A, MICA, MVD, MYO18A, MZB1, NEK9, NUSAP1, OPN3, PDCD6IP, PDE4B, PLD6, POU2AF1, PPP1CA, PPP1R37, PPP3CC, PRDX1, PRKD2, RASD1, RFC2, RGS16, SAC3D1, SAT1, SDHA, SEPTIN9, SKIDA1, SLC25A22, SREBF1, ST6GALNAC4, SUN2, TAPT1, TLE4, TOP2A, TOR1B, TPM4, UBASH3B, UBE2E1, UGT3A2, VGLL4, VPS37B, ZEB2, ZNF701

Column: supp_gr.193649.115_Supplemental_Table_S5.xlsx-Table_S5_Intersect_of_apprs-Unnamed_1
Caption: Supplemental Material
Genes (51): ADARB1, ARHGAP4, ATF5, BAHCC1, BLNK, BMI1, CHST12, CLEC2D, CMTM7, COMMD3, COMMD3-BMI1, CSK, F2RL3, FNBP1, FPGS, GBE1, GPR174, GPSM1, GRAP, GRAPL, HS3ST3B1, IFI16, IGLL1, ITGA4, KAZALD1, LAIR1, LAIR2, LAT2, MBNL1, MICAL1, MLLT10, N4BP3, NADK2, NHSL1, PALD1, PTGDR, PTPRCAP, RASGRP2, RGS19, RMND5B, RUBCNL, SAPCD2, SH2D3C, SIK2, SNTB1, SPRED2, TBC1D10C, THNSL1, TNFAIP3, VDAC1, XBP1

Column: supp_gr.193649.115_Supplemental_Table_S4.xlsx-Table_S4_Sheet_1-Unnamed_13
Caption: Supplemental Material
Genes (29): ADORA2A, ADPRHL1, ARFGAP3, BANP, BCL7A, CSRNP3, FAR2, FGF6, GBE1, GPR15LG, HERC3, IGLL1, KAZALD1, KAZN, LAIR1, LPCAT3, MAP2K6, N4BP3, PAG1, PTPN18, PTPRC, RUBCNL, SEPTIN11, SEPTIN9, SFMBT2, TAFA5, TMEM18, TUBA1A, ZNF486

Column: supp_gr.193649.115_Supplemental_Table_S1.docx-0-Gene_Symbol
Caption: Supplemental Material
Genes (15): ATF5, CLEC14A, FPGS, ID3, IGLL1, ITGA4, LAIR1, LAT2, PALD1, PHLDA1, PRAG1, RASD1, RASGRP2, RMND5B, SOCS2
